Paper: PMC3854955
Source: Rummagene, which extracts columns of genes from supplementary tables. Genes are given as human symbols even where the study used another organism, and not in the table's order.

Column: v1.xml-Table_2-gene
Genes (13): ADRA1D, GABBR2, GLP2R, GRIK1, GRIK2, GRM5, GRM7, HCRTR2, HRH1, HTR7, LEPR, OXTR, TAC1
